Paper: PMC8709578 (part 2 of 7)
Source: Rummagene, which extracts columns of genes from supplementary tables. Genes are given as human symbols even where the study used another organism, and not in the table's order.

Column: elife-69843-supp2.xlsx-MIX_E2_1h-Nearest_Ensembl
Genes (2481): A4GALT AAAS AACS ABAT ABCA12 ABCA13 ABCA3 ABCC1 ABCC6 ABCG1 ABHD1 ABHD16B ABHD17C ABHD2 ABL1 ABLIM2 ABR ACIN1 ACKR3 ACMSD ACOXL ACSF3 ACSM2B ACTL6A ACTL8 ACTN1 ACTR3B ACTRT2 ADAM12 ADAM8 ADAMTS2 ADAMTS20 ADAMTSL3 ADAMTSL5 ADAR ADARB1 ADARB2 ADAT2 ADCY1 ADCY2 ADCY5 ADCY9 ADCYAP1 ADGRA1 ADGRB1 ADGRG1 ADGRG6 ADGRL4 ADRA2C ADRM1 AFAP1L2 AFF3 AGAP1 AGAP4 AGBL5 AGPAT2 AGPAT3 AGR3 AGTR2 AHCY AHCYL1 AHRR AKAP1 AKNA AKR1C3 ALDH1L1 ALDH4A1 ALG10 ALG2 ALKAL2 ALLC ALOX5AP ALPP ALX4 AMBP AMD1 AMDHD2 AMER3 AMFR AMN AMN1 AMOTL2 AMZ1 AMZ2 ANG ANGPTL2 ANK3 ANKFY1 ANKMY1 ANKRD2 ANKRD24 ANKRD29 ANKRD30A ANKRD30BL ANKRD36 ANKRD50 ANKRD55 ANKS1A ANO1 ANO4 ANO6 ANXA3 ANXA9 AOC1 AOPEP AP1B1 AP1G1 AP1S2 AP2S1 AP3B1 AP3D1 APBB2 APOO APPL2 APRT AQP4 AQP8 ARC AREG ARFGEF1 ARFGEF2 ARHGAP15 ARHGAP17 ARHGAP22 ARHGAP25 ARHGAP27 ARHGAP40 ARHGEF10L ARHGEF16 ARHGEF18 ARHGEF26 ARHGEF33 ARHGEF39 ARID4B ARID5B ARL1 ARL3 ARL6IP1 ARMC2 ARMC9 ARMCX4 ARMCX6 ARNT2 ARPC1B ARRDC2 ARRDC3 ARSG ART1 ASAP2 ASB13 ASB7 ASMTL ASNS ASPRV1 ASS1 ATF1 ATG13 ATIC ATP11B ATP1A1 ATP2A2 ATP2B2 ATP2B4 ATP2C2 ATP5MC1 ATP5ME ATP6AP2 ATP6V0A4 ATP6V1C2 ATP6V1H ATP8B1 ATP9B ATRNL1 ATXN1 ATXN7L1 AURKA AURKAIP1 AXIN1 AXIN2 AXL AZIN1 AZIN2 B3GALNT1 B3GALT5 B3GALT6 B3GNT3 B3GNT5 B3GNT6 BACE1 BACH1 BAG3 BARHL1 BATF BAZ2A BAZ2B BCAS4 BCL11B BCL3 BCL6 BCO1 BCR BDH1 BDKRB2 BEGAIN BHLHE23 BHLHE41 BICD1 BICD2 BICRA BLOC1S5 BLTP3B BMERB1 BMPER BMPR2 BMS1 BOD1L2 BOP1 BPI BPIFB1 BPTF BRCA2 BRPF1 BTBD19 BTBD9 BTRC BUB3 C11orf24 C14orf119 C14orf180 C17orf67 C19orf12 C19orf33 C1GALT1C1 C1QTNF6 C1orf162 C1orf21 C21orf58 C4orf36 C5AR2 C6orf132 C6orf141 C7orf25 C7orf33 C8G C8orf33 C8orf88 C9orf57 CA10 CA8 CABLES1 CABLES2 CABP1 CABP2 CACNA1A CACNA1D CACNA1E CACNA1I CACNG3 CACNG4 CADPS CALCR CALM1 CALML5 CAMK1G CAMSAP3 CAMTA1 CAP2 CAPN12 CAPN8 CARM1 CARTPT CASP14 CASP7 CASQ2 CAST CASTOR1 CASZ1 CAV1 CAV2 CBFA2T3 CBLB CBLL1 CBLN4 CBS CCDC136 CCDC138 CCDC148 CCDC166 CCDC175 CCDC182 CCDC185 CCDC188 CCDC196 CCDC3 CCDC33 CCDC57 CCDC6 CCDC70 CCDC71L CCDC74A CCDC81 CCDC83 CCDC88C CCDC92 CCN5 CCND1 CCNE1 CCNG1 CCNL1 CCR7 CCT8L2 CD160 CD22 CD248 CD276 CD300LF CD36 CD44 CD47 CD5 CD74 CDC25B CDC34 CDC42BPG CDC42EP2 CDCA4 CDH1 CDH12 CDH17 CDH18 CDH22 CDH26 CDH3 CDH4 CDH5 CDH9 CDHR3 CDK1 CDK5RAP3 CDK6 CDKAL1 CDKL4 CDKN2B CDRT15L2 CDYL2 CEACAM16 CEBPG CELA2A CELF5 CELSR1 CELSR2 CEMIP2 CEP164 CEP170B CEP19 CEP350 CEP44 CEP89 CERS4 CERS6 CFAP299 CFAP36 CFAP410 CFAP418 CFAP46 CFAP54 CHCHD5 CHCHD6 CHD4 CHD5 CHD6 CHD7 CHD9 CHGA CHMP6 CHP2 CHPT1 CHRAC1 CHRM1 CHRNA4 CHRNA9 CHST8 CHSY1 CIB3 CIC CIITA CILP2 CIMIP1 CISH CITED4 CKB CLCN4 CLDN18 CLDN4 CLEC2A CLEC3A CLIC1 CLIC5 CLK2 CLMB CLMN CLNK CLRN1 CLTC CLVS2 CLXN CMIP CMKLR1 CNBD1 CNGA3 CNNM4 CNOT3 CNOT8 CNTN6 CNTROB COG7 COL12A1 COL15A1 COL18A1 COL21A1 COL22A1 COL23A1 COL27A1 COL28A1 COL2A1 COL5A1 COL5A3 COL6A2 COMMD10 COMMD5 COMMD8 COMP COMT COMTD1 COQ8B CORO2A COX4I1 COX4I2 COX6C COX7A2L CPA6 CPAMD8 CPM CPNE3 CPNE9 CPOX CPSF6 CPT1A CPT1C CPZ CRB1 CRB2 CREB3L1 CREB3L2 CREBL2 CREM CRIP3 CRKL CRLF2 CROCC CRX CSAD CSDC2 CSF3R CSGALNACT2 CSK CSPG4 CST6 CST7 CSTPP1 CT83 CTAG2 CTBP1 CTCF CTCFL CTDP1 CTDSP2 CTIF CTNND2 CTNS CTSD CTU1 CUEDC1 CUL4A CUX1 CWH43 CXCL12 CXCR1 CXCR4 CXXC5 CYB561 CYFIP1 CYP11B2 CYP1B1 CYP2A13 CYP2E1 CYP46A1 CYP4F22 CYP4F3 CYP4F8 CYP8B1 CYRIA DAAM1 DAB2IP DACH1 DAD1 DAGLA DAOA DAPK1 DAPL1 DAXX DBNDD1 DCAF4L2 DCAKD DCDC1 DCLK2 DCLRE1A DCN DCSTAMP DDHD1 DDX10 DDX19A DDX31 DDX47 DDX51 DECR1 DEF6 DEFA5 DEFB115 DENND2A DERL1 DET1 DFFB DGKD DGKZ DHCR7 DHRS2 DHRS3 DHRS4 DHX34 DHX40 DIAPH2 DICER1 DIO3 DIP2C DKK2 DLC1 DLEC1 DLG1 DLG2 DLG5 DLGAP1 DLK2 DLX3 DMPK DMRT2 DNAH17 DNAI4 DNAJB6 DNAJB8 DNAJC1 DNAJC5B DNASE1L1 DNMBP DNPEP DOCK10 DOK7 DOP1A DOP1B DOT1L DPEP1 DPF3 DPH7 DPM2 DPP10 DPP4 DPP6 DPP9 DPY19L1 DPY19L2 DPY19L4 DPYSL2 DRC7 DRD1 DRD5 DRG2 DROSHA DSCAML1 DSP DUSP16 DUSP26 DUSP5 DUSP8 DYNC1I1 DYNC2I2 DYNLT3 DYRK1A DYSF E2F2 E2F3 E2F6 E2F8 EAPP EARS2 ECE1 EDEM3 EDF1 EDN1 EDN2 EDN3 EEF1A2 EEF2KMT EEIG1 EFCC1 EFEMP2 EFHD2 EFNA3 EFNA5 EFR3A EFR3B EGLN2 EGR3 EHBP1 EHD1 EHD2 EHMT1 EIF2B3 EIF3B EIF4A2 EIF4B EIPR1 ELAPOR1 ELF1 ELF3 ELFN1 ELK4 ELL ELN ELP3 EMC6 EMILIN3 EML1 EMP2 EMX1 ENDOV ENO3 ENTPD2 ENTPD3 ENTPD5 ENTR1 ENTREP1 EOLA2 EPAS1 EPB41L1 EPB41L4B EPC2 EPHA2 EPHA4 EPHA6 EPHA7 EPN1 EPPIN-WFDC6 EPPK1 EPS15 EPS15L1 EPS8 EPX ERCC6L2 ERICH3 ESR1 ESRP2 ETV4 EVC EVL EXO1 EXOC3L4 EXOSC8 EYA2 EZR F2RL1 F8 FADD FAM107B FAM110A FAM110C FAM120C FAM135B FAM168A FAM170A FAM174A FAM174B FAM178B FAM180A FAM209B FAM222A FAM227B FAM241B FAM53A FAM9C FANCE FAR2 FARS2 FASLG FASN FAT4 FBH1 FBLN2 FBLN7 FBP1 FBRSL1 FBXL14 FBXL22 FBXO21 FBXO27 FBXO32 FBXO7 FBXW10B FBXW11 FCGR2A FCGR2B FCN2 FCRL6 FEM1B FEM1C FER1L6 FERD3L FEZF2 FFAR4 FGD2 FGD3 FGF12 FGF13 FGF18 FGF9 FGFR2 FHAD1 FHL2 FIBCD1 FILIP1L FKBP2 FKBP4 FLNB FLOT1 FLT4 FMN1 FNDC10 FNDC3B FNIP2 FOS FOSL2 FOXA1 FOXC1 FOXI1 FOXI2 FOXK1 FOXK2 FOXN1 FOXN3 FOXO6 FOXP1 FREM1 FRMD1 FRMD3 FRMD4B FRMPD2 FRS2 FSCB FSD1 FSD1L FSHR FSIP1 FSIP2 FSTL4 FTCD FUT4 FXR1 FXYD2 FXYD3 FXYD4 FZD7 GAB2 GABBR1 GABBR2 GABPB1 GABRP GADD45B GAL GALNT4 GALNT9 GALP GAPVD1 GARNL3 GARS1 GAS6 GAS7 GASK1B GATA3 GATA4 GATA5 GATA6 GATD3 GBE1 GCK GCLC GCSH GDF15 GDPD4 GET4 GFRA1 GFRA4 GHRHR GIN1 GINS3 GJA1 GJA3 GJA4 GLB1L2 GLCCI1 GLDN GLI2 GLRX3 GLS GNA12 GNA14 GNAI1 GNAS GOLM1 GOLPH3 GOLPH3L GOLT1A GOSR2 GPAT2 GPATCH2 GPATCH2L GPC1 GPC6 GPD1L GPD2 GPHB5 GPIHBP1 GPR160 GPR68 GPSM1 GRAMD1A GRAMD4 GRB14 GREB1 GREB1L GRHL2 GRIA1 GRIA3 GRIK3 GRIN2A GRIP1 GRK3 GSE1 GSG1L GSTM5 GTF2E1 GTF3C5 GTSF1L GUCA1A GUCA2B GUSB GVQW3 H1-8 H2AC15 H3-3B H3-5 H4C2 H4C5 H4C8 HAAO HADHA HAPLN2 HAS2 HASPIN HAUS1 HCK HDAC11 HDC HDLBP HECTD1 HECTD4 HEG1 HELZ HEMK1 HEPHL1 HERC6 HES1 HEY1 HEY2 HHIPL1 HHLA1 HINT1 HIPK2 HIVEP2 HIVEP3 HK2 HK3 HMCN2 HMHB1 HNF1A HNRNPAB HNRNPF HOMER2 HOMER3 HORMAD2 HPCAL1 HPSE HS3ST2 HS3ST4 HS3ST5 HS3ST6 HS6ST1 HSD11B1L HSD17B2 HSD17B3 HSD3B7 HSDL2 HSH2D HSP90AB1 HSPB1 HSPB8 HTR1E HTRA3 HTRA4 IBTK ICA1 ICOS ICOSLG ID1 IER2 IER3 IER5L IFRD1 IFT57 IGF1 IGF2BP1 IGFBP3 IGFBP4 IGFL3 IGFN1 IGSF21 IGSF3 IKBKG IL10 IL10RA IL12A IL12RB1 IL15RA IL17D IL21R IL24 IL25 IL33R IL9R IMPDH1 INF2 INHBB INMT INO80E INPP4B INPP5A INPP5E INSIG1 INSM1 INSR IP6K3 IPCEF1 IPO5 IQANK1 IQCK IQSEC1 IQSEC3 IRF2BPL IRF8 IRX1 IRX2 IRX3 ISX ISYNA1 ITCH ITGA6 ITGA8 ITGAX ITGB2 ITGB5 ITGB6 ITIH2 ITIH6 ITPR3 IVD IVNS1ABP IZUMO2 JAK1 JARID2 JMJD8 JPH1 JPH2 JPH3 JUNB JUP KANK1 KANSL3 KARS1 KAT14 KAT6B KATNB1 KAZN KBTBD11 KCNA2 KCNA3 KCNC3 KCNE3 KCNE4 KCNF1 KCNG1 KCNG2 KCNH6 KCNH7 KCNH8 KCNJ11 KCNJ15 KCNJ18 KCNJ3 KCNK2 KCNK5 KCNK9 KCNQ2 KCNQ3 KCNS3 KCNT1 KCNV1 KCTD11 KCTD15 KCTD17 KCTD3 KCTD6 KDM2A KDM2B KDM4B KDM4C KDM8 KEAP1 KHDRBS3 KIAA0040 KIAA0232 KIAA0319 KIAA0513 KIAA1217 KIAA1671 KIAA2013 KIF12 KIF13B KIF14 KIF17 KIF21A KIF26A KIF26B KIF4B KIF5B KIT KLF10 KLF2 KLF4 KLF5 KLF6 KLF9 KLHDC4 KLHL22 KLHL25 KLHL38 KLK1 KLK10 KLK12 KLK13 KLK2 KLK5 KNDC1 KRABD3 KREMEN1 KRI1 KRT13 KRT18 KRT19 KRT24 KRT37 KRT71 KRT8 KRT80 KRT85 KRTAP5-11 KRTDAP KSR2 KYNU L3MBTL1 LAD1 LAMA5 LAMB1 LAMB4 LAMC1 LAMC2 LAPTM4A LAPTM4B LAPTM5 LATS1 LCA5L LCMT1 LCN12 LDHD LDLRAD4 LDOC1 LEKR1 LEO1 LEP LFNG LGALS2 LGI1 LGI4 LGMN LGR6 LHFPL1 LHPP LHX3 LILRA4 LIMK1 LIMS1 LIMS3 LINGO1 LITAF LLGL2 LMAN1L LMCD1 LMF1 LMLN LMNTD1 LMOD2 LMX1B LONRF2 LORICRIN LOXHD1 LOXL4 LPP LRATD2 LRCH1 LRP12 LRP1B LRP5 LRP8 LRRC17 LRRC18 LRRC27 LRRC30 LRRC37A3 LRRC56 LRRC74A LRRFIP2 LRRK1 LRTM2 LSM14B LSM6 LTBP1 LTBP3 LTBP4 LUZP2 LY6D LY6E LY6G5C LY6H LYPD1 LYPD6 LYRM1 LYZL1 LYZL2 MAB21L2 MACF1 MACO1 MACROH2A1 MAD1L1 MAEA MAF MAFB MAFK MAGEA11 MAGEF1 MAK MAL MALRD1 MAN2B2 MANEA MANEAL MAP2K7 MAP3K13 MAP3K14 MAP3K8 MAP6D1 MAPK13 MAPK3 MAPKAP1 MAPRE2 MARCHF1 MARCHF10 MARCHF4 MARCKSL1 MARK2 MARVELD3 MASP2 MAT1A MATCAP2 MATN2 MAX MBD6 MBNL2 MBP MBTPS1 MC1R MC5R MCCC2 MCF2 MCF2L MCF2L2 MCFD2 MCHR1 MCM5 ME3 MEAK7 MECOM MED27 MED30 MED9 MEF2A MEGF10 MEIS3 MEP1A MEP1B MEPCE MERTK MESP2 METRNL METTL22 MEX3D MGAM2 MGAT1 MGAT3 MGAT5B MGLL MGST2 MICAL3 MICALL2 MICB MICOS10 MIDEAS MIGA2 MIMS2 MINAR1 MINDY1 MINDY3 MINDY4 MINK1 MLC1 MLLT3 MLN MLPH MLXIP MLXIPL MMADHC MMD MMEL1 MMP16 MMP17 MMP8 MMP9 MN1 MOB4 MOCS2 MOK MORC3 MORN5 MOSPD3 MPHOSPH6 MPP3 MPPED2 MREG MRFAP1 MRGPRD MRGPRF MROH5 MRPL14 MRPL21 MRPL28 MRPL39 MRPL45 MRPS18A MRPS22 MRPS33 MRTFB MSANTD3 MSI2 MSMB MSRA MSRB2 MSX2 MTERF1 MTIF3 MTPN MTUS1 MUC1 MUC12 MUC16 MUC3A MUC4 MUC5B MUS81 MUTYH MVK MXD4 MYB MYBBP1A MYBPC2 MYBPC3 MYC MYEOV MYL10 MYL12A MYLIP MYLK MYO15B MYO18A MYO18B MYO1H MYO3B MYO7A MYO7B MYOF MYOG MYT1L N4BP3 NAA60 NAB2 NAIF1 NANS NARS2 NAT16 NAT9 NATD1 NAV2 NBPF1 NBPF15 NBPF3 NBPF4 NBPF6 NCALD NCAM2 NCCRP1 NCK2 NCKAP5 NCMAP NCOA1 NCOR2 NCS1 NDRG1 NDUFB9 NDUFC2 NECAB1 NECAB2 NECTIN2 NEDD1 NEDD9 NEFH NELL2 NENF NET1 NFASC NFATC2 NFATC3 NFATC4 NFE2L1 NFIC NFKBIA NGEF NHLH2 NHP2 NHSL1 NIBAN2 NID1 NINJ1 NINL NIPAL4 NIPSNAP2 NKAIN1 NKAIN3 NKG7 NKX1-1 NLRC3 NLRP1 NMBR NMD3 NME1-NME2 NMNAT1 NNAT NNMT NOBOX NOC4L NOCT NOL11 NOS1 NOS3 NOTCH2 NOXRED1 NPEPPS NPIPA3 NPIPA7 NPIPA8 NPTX1 NPTX2 NPY1R NQO1 NR2F2 NR5A2 NRCAM NRG2 NRG3 NRGN NRIP1 NRP1 NRSN1 NRXN1 NRXN3 NSG2 NSMCE2 NSMCE3 NT5C2 NTF3 NTM NTMT1 NTN5 NTNG1 NTRK2 NTRK3 NUBP1 NUBPL NUCB1 NUCKS1 NUDT19 NUDT7 NWD1 NXN NXNL2 NYAP2 OAZ2 OCIAD1 ODAD1 ODF1 OGDHL OLFM1 OLFM2 OLFML3 ONECUT1 OPA3 OPCML OPHN1 OPN1LW OPTC OR10H4 OR11H1 OR11H12 OR13H1 OR1F1 OR1I1 OR2AT4 OR2B2 OR2K2 OR4C13 OR4F3 OR6B3 OR6K3 OSBPL2 OSBPL3 OSGIN1 OSTF1 OTOF OTOL1 OTOP1 OTUB1 OVOL2 OXR1 OXT P2RX2 P2RX7 PABPC1 PABPC4L PACS1 PADI3 PADI4 PAEP PAK4 PALLD PAM16 PANX2 PAPOLB PAPPA2 PAPSS2 PARD3 PARD3B PARD6G PARL PARN PARVB PARVG PAX4 PBX3 PBX4 PCBP1 PCBP2 PCGF3 PCMTD1 PCMTD2 PCNX1 PCSK6 PDCD2L PDCD6IP PDE10A PDE1B PDE2A PDE4D PDE4DIP PDE6B PDE9A PDF PDGFA PDGFRL PDHA2 PDIA2 PDIA6 PDP1 PDPR PDSS2 PDXDC1 PDYN PDZK1 PEDS1 PEMT PEPD PERM1 PERP PFKFB3 PFKL PFKP PFN1 PGCKA1 PGLYRP2 PGR PGS1 PHACTR1 PHACTR3 PHF13 PHF14 PHF23 PHLDA1 PHOSPHO1 PHYKPL PI4KA PIEZO1 PIEZO2 PIGG PIGT PIK3IP1 PIK3R2 PIK3R3 PIM1 PIP4K2A PIP5KL1 PITPNC1 PITPNM1 PITPNM2 PITRM1 PIWIL1 PKD1L2 PKD2L2 PKDCC PKIA PKIB PKIG PKNOX1 PKP1 PKP2 PKP3 PKP4 PLA2G10 PLA2G12A PLAAT3 PLAAT5 PLAC8 PLAC8L1 PLBD2 PLCB1 PLCG2 PLCL1 PLCL2 PLCXD3 PLEC PLEK2 PLEKHA7 PLEKHG4B PLEKHG6 PLEKHH1 PLK2 PLOD2 PLPP1 PLPP3 PLSCR2 PLSCR4 PLXDC2 PLXNA4 PMAIP1 PMEPA1 PMFBP1 PNKD PNPLA7 POC1B PODNL1 PODXL2 POF1B POFUT2 POFUT3 POGZ POLD2 POLD4 POLG2 POLM POLR2A POLR2J POLR2K POLRMT POT1 POU1F1 PPARG PPARGC1B PPFIA1 PPIF PPM1K PPP1R1C PPP1R37 PPP1R9A PPP2R2A PPP2R2C PPP2R2D PPP2R5C PPP4R4 PPP5C PRAG1 PRCP PRDM1 PRDM4 PRDM9 PRDX4 PRELID2 PREX1 PRG4 PRIM2 PRIMA1 PRKAG1 PRKAG2 PRKCB PRKCE PRKCI PRKCQ PRKCZ PRKX PRL PRLH PRLR PRMT2 PRMT6 PROP1 PROSER2 PROZ PRPF18 PRPF3 PRR22 PRR5 PRR5L PRRC2A PRSS23 PRXL2A PSAP PSAT1 PSD2 PSG9 PSMA5 PSMA7 PSMB1 PSMC1 PSMC3 PSMC3IP PSMD14 PSME4 PSMG4 PSTPIP1 PTDSS2 PTEN PTGES PTGIS PTGS1 PTH1R PTK2 PTMA PTP4A1 PTP4A2 PTP4A3 PTPN1 PTPN18 PTPRE PTPRG PTPRH PTPRK PTPRO PTPRU PTRH2 PTTG1IP PUM2 PUS1 PWWP2B PXDN PXYLP1 PYCR3 QSOX1 QTGAL RAB11A RAB11FIP3 RAB30 RAB31 RAB40C RAB44 RAB7A RABEP1 RAD18 RAD23B RAD51B RALGAPA2 RALGPS2 RAMP3 RAP1GAP RAP2C RAPGEF1 RAPGEF2 RAPGEF4 RAPGEFL1 RARA RARB RARRES1 RARS2 RASEF RASGRP1 RASSF3 RAX2 RBBP8 RBFOX1 RBFOX3 RBM19 RBM34 RBM38 RBM47 RBSN RCBTB1 RCC1 RCC1L RCOR3 RDH13 REEP3 REG3A RELT REM2 REPIN1 REPS2 RERG RET REV1 RFT1 RFTN1 RFX2 RGMA RGS3 RGS9 RHCG RHO RHOB RHOBTB3 RHOD RHOXF2 RHPN1 RHPN2 RIMBP2 RIMS2 RIN2 RIN3 RIOX2 RIPK4 RMI2 RMND5B RNASE1 RNASE12 RNF130 RNF144A RNF145 RNF213 RNF224 RNF32 RNF4 RNFT2 RNLS RPEL1 RPL12 RPL13 RPL15 RPL38 RPLP1 RPS15A RPS16 RPS21 RPS26 RPS29 RPS3 RPS6 RPS6KA2 RPS6KL1 RPS9 RPTN RPTOR RRAS RRBP1 RREB1 RRP12 RSBN1 RSPH1 RSPO4 RTN1 RTN4 RTN4RL1 RUMY3 RUNX1 RUNX1T1 RUNX2 RUSC2 RYR1 S100A10 S100A6 S100G SACS SALL3 SAMD12 SAP130 SARDH SART1 SASH1 SASH3 SATB2 SBK1 SBK2 SBK3 SBNO2 SCAF11 SCAF4 SCAI SCARA5 SCARB1 SCGB2A1 SCGB3A1 SCIMP SCIN SCNN1A SCNN1B SCOC SCRN1 SDC2 SDK1 SDK2 SDS SEC14L1 SEC14L2 SEC14L5 SEC61G SELENON SELENOP SEMA3C SEMA3E SEPTIN9 SERINC2 SERP2 SERPINA1 SERPINA12 SERPINA9 SERPINB1 SERPINB9 SERPINE1 SERPINF1 SESN3 SETBP1 SETD1A SETD9 SFMBT1 SFMBT2 SFSWAP SGK3 SGSM1 SH2B2 SH2D3C SH2D4A SH2D4B SH3BGR SH3BP2 SH3KBP1 SH3TC1 SHANK2 SHC1 SHC2 SHD SHISA2 SHISA9 SHROOM2 SIAH2 SIGLEC1 SIGLEC12 SIGLEC15 SIK1 SIN3B SINHCAF SIPA1L3 SIRT4 SIRT5 SKIC3 SKIL SLC11A2 SLC12A2 SLC12A5 SLC12A7 SLC15A4 SLC16A3 SLC16A7 SLC19A1 SLC19A3 SLC1A2 SLC1A5 SLC22A12 SLC22A16 SLC24A3 SLC25A24 SLC25A36 SLC25A42 SLC25A45 SLC25A51 SLC26A5 SLC28A1 SLC29A1 SLC2A1 SLC2A10 SLC31A2 SLC34A2 SLC35E2B SLC35F3 SLC35F6 SLC35H1 SLC37A3 SLC38A1 SLC38A4 SLC38A8 SLC39A11 SLC39A6 SLC40A1 SLC41A1 SLC41A3 SLC45A1 SLC45A3 SLC46A2 SLC4A3 SLC4A5 SLC5A5 SLC6A14 SLC6A19 SLC6A3 SLC6A6 SLC6A9 SLC7A13 SLC7A14 SLC7A2 SLC7A5 SLC7A8 SLC9A2 SLC9A4 SLC9C2 SLCO3A1 SLITRK6 SLURP1 SMAD3 SMAD7 SMARCA2 SMC6 SMIM15 SMIM18 SMOC2 SMPD3 SMS SMTNL2 SNAI1 SNAP29 SND1 SNN SNPH SNRNP25 SNTB1 SNUPN SNX24 SNX29 SNX8 SNX9 SOAT2 SOCS1 SORCS2 SORL1 SOWAHC SOX13 SOX3 SOX5 SOX8 SOX9 SP4 SP7 SPANXN4 SPATA13 SPATA3 SPATA7 SPATA9 SPATC1L SPATS2L SPDEF SPEG SPI1 SPIN1 SPINK4 SPNS3 SPOCD1 SPOCK1 SPOCK2 SPON1 SPOPL SPPL2B SPRED2 SPRY3 SPSB1 SPTBN2 SPTBN4 SPTBN5 SRCAP SRI SRL SRRM4 SRSF10 SRSF5 SSH3 SSR3 SST SSUH2 ST18 ST3GAL4 ST6GAL2 ST6GALNAC3 STAB2 STAG1 STAMBP STAP2 STARD13 STARD3NL STAU2 STC2 STK24 STMN2 STMN3 STMND1 STMP1 STPG4 STRBP STX2 STX8 SUCLA2 SUGP2 SULF1 SULF2 SULT1A3 SULT2B1 SUN1 SUOX SURF1 SURF4 SUSD1 SUSD3 SV2C SVIL SWI5 SYBU SYCE1 SYCE1L SYN2 SYN3 SYNDIG1 SYNE2 SYNE3 SYNJ2 SYNPR SYT1 SYT12 SYT2 SYT6 SYT8 SYTL2 SYTL4 TAC3 TAC4 TAF1B TAF1L TAF4 TAF8 TAFA5 TARS1 TAS2R1 TATDN2 TBC1D16 TBC1D2 TBC1D32 TBC1D3C TBC1D9 TBCC TBKBP1 TBL2 TBX1 TBX3 TBX5 TBX6 TBXA2R TBXAS1 TCERG1L TCF20 TCF25 TCL1B TDRD9 TDRKH TEAD1 TEC TECPR1 TECTA TEDC2 TEKT5 TELO2 TERT TET2 TET3 TEX101 TEX13A TEX14 TEX2 TEX47 TF TFAP2C TFAP4 TFF1 TGFA TGFBI TGIF2 TH THADA THAP12 THEM5 THOC2 THOC5 THOC6 THOC7 THSD7B TIAM1 TIMM23 TIPARP TIPE1 TJP1 TLE1 TLE3 TLX3 TM6SF1 TM7SF2 TMBIM6 TMC5 TMC6 TMCC1 TMCO4 TMEM102 TMEM114 TMEM119 TMEM120B TMEM121 TMEM130 TMEM132B TMEM141 TMEM144 TMEM145 TMEM161B TMEM164 TMEM184A TMEM229B TMEM250 TMEM266 TMEM267 TMEM270 TMEM38B TMEM64 TMEM72 TMEM87B TMIGD3 TMPRSS13 TMPRSS2 TMPRSS4 TMSB10 TMSB4X TMUB1 TNFAIP2 TNFRSF12A TNFRSF13B TNFRSF19 TNFRSF6B TNFRSF8 TNFSF8 TNIK TNNT2 TNS1 TNS3 TOB1 TOMM40 TOR1B TOR4A TOX TP53TG3 TP53TG3C TP63 TP73 TPBG TPD52L1 TPD52L2 TPO TPPP TPSD1 TPSG1 TPTE TRAF3IP2 TRAF4 TRAPPC9 TRARG1 TRH TRIB1 TRIM16 TRIM2 TRIM55 TRIO TRIP11 TRMT44 TRMU TRPM2 TRPM4 TRPM7 TRPS1 TRPV3 TRPV4 TSEN2 TSEN54 TSHZ2 TSHZ3 TSKU TSLIG3C TSNARE1 TSPAN14 TSPAN15 TSPAN2 TSPAN5 TSPEAR TSPYL5 TST TSTD1 TTC21B TTC39A TUBA1A TUBA3E TUBB2A TUBB2B TUBB8 TUBGCP3 TVP23B TWIST2 TXLNG TXN2 TYK2 UBB UBE2G1 UBE2G2 UBE2H UBE2I UBE2T UBE2V1 UBFD1 UCK1 UCKL1 UFSP1 UGDH UGT2B15 UGT8 UHRF1 ULK1 UMODL1 UNC45B UNC5A UNC93B1 UNKL UPF1 UPK1B UQCC2 UQCR10 URI1 UROC1 USE1 USP2 USP25 USP29 USP31 USP35 USP38 USP40 USP6NL UXS1 VAC14 VAMP3 VANGL1 VAPA VAPB VASN VASP VAV2 VAV3 VCX VCX2 VCX3B VDAC1 VEGFA VEPH1 VIPR2 VIT VLDLR VPS13B VPS26C VPS37A VRK1 VRK2 VSTM2B VTCN1 VWA2 VWA3A VWA3B VWA5B1 VWC2L VXN WBP4 WDR27 WDR35 WDR37 WDR45B WDR5 WDR64 WDR72 WDR74 WDSUB1 WFDC1 WFDC13 WFS1 WHRN WIPF1 WIZ WNT11 WNT16 WNT3A WRAP73 WSB2 WSCD1 WSCD2 WTAP WWC1 WWOX WWP1 XBP1 XIAP XIRP2 XPO6 XRCC2 XRCC3 XYLT1 XYLT2 YBEY YBX2 YPEL3 YTHDC2 YTHDF1 YWHAQ YWHAZ ZAN ZAR1L ZBBX ZBED1 ZBP1 ZBTB18 ZBTB40 ZBTB45 ZBTB7A ZBTB7B ZC3H14 ZC3H18 ZC3H6 ZC3H7A ZCWPW1 ZDHHC11 ZDHHC14 ZDHHC20 ZDHHC7 ZFAND6 ZFAT ZFC3H1 ZFHX3 ZFHX4 ZFP36L1 ZFP37 ZFP64 ZFPM2 ZG16B ZHX2 ZIC3 ZIC4 ZKSCAN1 ZMIZ1 ZMYND11 ZNF185 ZNF346 ZNF385B ZNF398 ZNF414 ZNF423 ZNF436 ZNF438 ZNF462 ZNF469 ZNF48 ZNF507 ZNF516 ZNF536 ZNF580 ZNF595 ZNF596 ZNF609 ZNF618 ZNF629 ZNF652 ZNF687 ZNF706 ZNF707 ZNF710 ZNF716 ZNF717 ZNF750 ZNF768 ZNF786 ZNF79 ZNF831 ZNG1A ZNG1B ZNG1E ZNRF1 ZNRF3 ZNRF4 ZSWIM4 ZWINT
